Source: Rummagene, which extracts columns of genes from supplementary tables. Genes are given as human symbols even where the study used another organism, and not in the table's order.

Genes (492): TLR7, KIF11, PRODH, CACNB1, NMU, NAALADL1, AQP10, SOX4, AXL, SLC6A4, CACNA1A, ENTPD8, CA7, LMTK1, CDC25C, POLQ, SUSD2, TRPM6, CD209, CCNB2, MELK, ABCC2, CA12, PCSK9, NHERF4, CHPF, SLC11A2, PDK4, ARHGAP39, ASF1B, NUSAP1, SCG5, PRC1, CDH23, CBS, STMN1, SLC28A1, INSM1, EXOC3L4, ENKD1, RIOX2, SLC40A1, SLC5A9, OTOP3, GIP, RECQL4, EBPL, TOP2A, ADCY2, IFT57, H4C8, CHEK2, KRT86, SEMA5A, CA10, KIF19, TRPV6, SULT2A1, HYI, ADAMTS15, PITPNM3, NECTIN4, KAZALD1, CDCA7L, THSD4, IMMP2L, CEACAM6, GNA14, GPR153, CYP3A4, ROR1, GUCA2A, KRT81, PCSK2, NEU4, CTSE, ENPP7, ASPDH, ASAH2, TYMS, ACER2, PAIP2B, RAD54L, RASL11A, CENPM, TFF1, ALS2CL, KIF1A, TMPRSS15, HMGCS2, OLFM4, WNT9B, CEACAM18, CENPI, NT5E, TRIM3, PTPRO, MST1, SCD, MYBL2, CDHR5, WDR31, ZNF469, RMI2, MCM10, CCDC149, CENPF, TBX10, LRAT, GHRH, PLA2G4C, PHYHIP, MS4A10, CENPU, SCN3B, HK2, SPC25, NEUROG3, ZWILCH, MS4A6A, PKDCC, SLC12A2, TPX2, RRM2, ANLN, ANKRD9, APOB, BCL7A, GKN2, GEMIN2, APOLD1, SHBG, SLC46A1, CENPN, ARFGEF3, TM4SF4, KIFC3, MTHFD2L, ALDH1B1, TMPRSS6, CDT1, NRTN, GSTA1, EVA1B, MNS1, OTOP2, KIF2C, PTTG1, SST, GPRIN1, DOHH, ACKR3, GDPD2, CCK, RGMB, PRKD1, NDC1, SMAGP, TMEM184A, CENPE, AGR2, SOAT2, SI, GGH, MICALL2, IRF4, TIMP2, PTPRR, CA9, PNPLA3, LGR5, DRAXIN, SKA3, POU5F1, RAB31, PAX4, ACHE, CKS2, GPX2, PCSK1N, ORC1, ENPP3, MCM4, IGSF9, MYO15B, HES6, RENBP, CDHR2, SPRED3, MME, SELENOP, SULT4A1, ALDOB, EPHX1, IGSF23, DNM1, C2orf15, TYROBP, ASPM, SCARB1, ABCB1, CYP4F3, SLC10A2, GINS2, SPINK2, TM4SF20, UBE2S, SHCBP1, CLDN18, VNN1, PLEKHH3, IQGAP3, NID2, A2M, NCAPH, ARHGEF39, CCDC9B, RHBDL1, SLC9A7, CES1, SLCO3A1, OSBP2, XPNPEP2, GUCA2B, REEP1, NMUR2, VWA1, MRO, PYCR1, TCN2, SMIM5, LOC124900467, CCDC138, LOC122539214, FAM184A, LAMB2, LAT2, ACE2, ETV4, BICDL2, APOC3, SEMA6C, MAMDC4, MYOF, TREH, DIRAS2, HMMR, GGT1, AURKB, CD247, TNFSF15, C1QC, ADAMTS13, MKI67, CDK20, FTCD, LAMB3, CNTLN, ADHFE1, SAPCD2, GTSE1, ACE, CCL24, CEACAM5, ARHGEF38, COL23A1, ASPHD1, TTK, NUBPL, SLC17A9, AASS, UGT2B7, RAD51AP1, DTL, KIF18B, SHROOM1, LYZ, PLAAT2, CPA2, PCK1, RAD51, NEK2, ENPEP, SLC15A1, ZWINT, MUC1, VEGFA, PKMYT1, SLC39A4, IQANK1, CDCA5, ASCL2, SERPINF1, TRABD2A, AQP7, HAPLN2, CKAP2L, CA2, SFRP5, F10, CKAP4, CDK1, CXCR6, NUF2, NR0B2, SLC2A7, FMO4, WDHD1, CENPK, NELL2, SNORC, KIF23, WNT2B, CDC20, CAPN8, UGT1A10, APOA1, E2F7, BOK, TLCD3A, MNMIP1, CCNA2, NDC80, PTPRD, CDCA7, SLC6A19, COL18A1, CCNB1, SSUH2, INAFM1, PHLPP2, TXK, SLC38A11, SLC23A1, BRCA1, KPNA2, BRCA2, CD36, PLK1, ADM, EPHB4, GAL3ST1, MYBL1, SCG2, CHST6, LAMC2, SLC6A13, GPT2, STXBP1, UGT1A4, UBE2C, VRK1, CDC45, FOXM1, PAICS, TLE1, REG3A, HSPA4L, XRCC2, G6PC1, SKA1, KCTD11, NHS, ADAP2, C8G, FSIP2, SCARF1, SLC1A7, ARHGAP11A, HILPDA, EPHB2, CLBA1, CEP55, MUC5AC, SYT13, TRIM31, CCDC34, EPHB3, CLNK, F7, ANGPTL4, DHDH, PAX6, S100A4, IFITM3, REG1A, STIL, GABRE, C1QTNF12, AIF1, SERPINE2, SLC2A5, TSPAN1, MIS18A, CYP2C9, B3GNT6, CIB2, KIF15, ZBTB16, PBK, TK1, DLGAP5, WIPF3, DEPDC1B, BIRC5, DGAT2, CADPS, ISYNA1, ADCY5, LAMP3, RGN, SH2D1B, MUCL3, NCR2, LRP1, JCHAIN, PPP1R1B, BMF, CCND1, KIF14, TRPV3, MYB, MEP1B, PCK2, SLC9A3, PLEKHA4, MAD2L1, GINS1, DEPDC1, PPP1R13L, BUB1B, MGAM, ARHGEF16, KLRF2, COL25A1, E2F8, TNFSF14, FADS6, STPG3, CELF3, SYT8, GPSM2, ITLN2, F11, ZBTB7C, ECT2, CPNE6, ACY1, CLIC6, FRMD1, SPTBN2, LPL, ERRFI1, FBXO2, SAMD5, GSDME, SCNN1D, KIF20A, GYG2, GIMD1, FPR3, RFX6, SMOC2, SLC2A12, PODXL, PTK7, HELLS, KIFC1, LRRC75B, FAM111B, KIF4A, LIPA, PRKG2, SPATA25, NCAPG, KCNE3, CLSPN, MST1R, BUB1, SLC5A12, LCT, EMP2, LTBP1, BTNL9, PKLR, MECOM, AMN, SORD, RPP25, BEST4, ASIC5, REG4
Column: 41435_2025_356_MOESM8_ESM.xlsx-Significative_DEGs-ENSEMBL

Genes (491): CENPE, ZBTB7C, COL23A1, ENPP7, SKA3, NT5E, ABCB1, INSM1, TXK, PHLPP2, FADS6, PAIP2B, RAB31, SHROOM1, COL18A1, PKLR, CYP2B6, S100A4, CA9, CYP3A4, KRT86, UBE2S, OSBP2, STIL, CEACAM18, SULT4A1, PLK1, TK1, NUBPL, KLRF2, HYI, CA12, UBE2C, NHS, ADAMTS13, SULT2A1, CEP55, IGSF23, BCL7A, FPR3, TRIM31, SPTBN2, B3GNT6, MUC5AC, LTBP1, NID2, CLDN18, SUSD2, LAMB2, IRF4, SLC2A12, HILPDA, NUF2, TFF1, SLC10A2, HSPA4L, STPG3, GPSM2, SCARB1, SST, FAM184A, GIMD1, GAL3ST1, SMIM5, TMPRSS15, DIRAS2, KIF2C, ANGPTL4, NMU, MUCL3, GPX2, AGR2, CCNA2, TYROBP, BICDL2, CDK20, RHBDL1, GPRIN1, SMAGP, SERPINF1, CDT1, NCAPH, DNM1, BIRC5, REG3A, CKAP4, CIB2, CENPN, ENKD1, CPNE6, NDC80, NRTN, SMOC2, FMO4, AXL, TNFSF15, SLC9A7, RRM2, ROR1, TPX2, CHEK2, KIFC1, ASCL2, BMF, BUB1B, BEST4, CDC25C, SHBG, PTPRD, CDC45, VNN1, PRODH, ALDH1B1, CLNK, C1QTNF12, GINS1, CENPF, ARFGEF3, IMMP2L, PPP1R13L, PLA2G4C, SCG2, GPR153, PLEKHA4, LAMP3, EXOC3L4, KIF15, TSPAN1, NAALADL1, PTPRR, ECT2, SLC40A1, SELENOP, SLC38A11, SPRED3, GKN2, RECQL4, ENPEP, HAPLN2, CBS, CCDC34, KIF4A, AASS, AIF1, SCARF1, WNT2B, CD247, SCG5, EPHB4, NECTIN4, ZBTB16, LCT, F11, RAD51AP1, POU5F1, ADAP2, OTOP3, GSTA1, NR0B2, SAMD5, ACE2, RPP25, PAX4, ALDOB, RIOX2, REEP1, GGT1, CCNB1, CLBA1, FOXM1, ADM, NCR2, GUCA2B, MYBL2, MECOM, ASPM, AQP10, LMTK1, ERRFI1, CDH23, NEK2, SLC5A12, DGAT2, PLEKHH3, PRKD1, TYMS, AURKB, IGSF9, PITPNM3, PPP1R1B, GINS2, CDC20, ACKR3, DHDH, CEACAM5, TRPV3, CXCR6, CKAP2L, CLSPN, XPNPEP2, SLC1A7, NCAPG, ZNF469, FAM111B, MTHFD2L, SPATA25, ORC1, LYZ, KIF23, CENPK, RGMB, CHST6, NMUR2, TRABD2A, JCHAIN, CDCA7, MCM4, CLIC6, DRAXIN, KIFC3, H4C8, CTSE, TIMP2, RAD54L, VWA1, KCNE3, MRO, RAD51, LAT2, GABRE, PCSK9, APOB, ASPHD1, CD209, NEUROG3, CCNB2, MME, GNA14, ARHGEF38, HMMR, MYBL1, CDHR2, SLC46A1, SLC5A9, NEU4, LGR5, TRIM3, LRP1, ARHGEF39, EBPL, CA2, LAMB3, F10, ASAH2, C1QC, ZWILCH, TM4SF20, ASPDH, REG1A, IFITM3, WDHD1, MICALL2, TREH, CDHR5, ETV4, CDCA7L, SH2D1B, CCND1, CPA2, DEPDC1B, CCK, CYP2C9, CENPM, SLC17A9, EPHB2, RENBP, MUC1, GPT2, GHRH, CACNA1A, WIPF3, PHYHIP, CA7, FRMD1, UGT1A4, MKI67, OLFM4, ACY1, PODXL, PDK4, SNORC, EVA1B, PCSK1N, STXBP1, RASL11A, ACER2, KIF14, C8G, GUCA2A, A2M, ADAMTS15, SPC25, CCDC138, ITLN2, CEACAM6, BRCA1, SLC39A4, SLC23A1, TOP2A, PRKG2, PLAAT2, CDK1, ADHFE1, IFT57, ARHGAP11A, EMP2, PBK, NDC1, CHPF, KIF1A, FTCD, LPL, PTPRO, KPNA2, SYT8, MST1R, CCDC9B, ZWINT, PTK7, SORD, ASF1B, CKS2, INAFM1, SAPCD2, CCL24, TLCD3A, SLC6A13, IQGAP3, SLCO3A1, CENPU, PCK2, APOLD1, ENPP3, PTTG1, G6PC1, WDR31, GIP, PAICS, NHERF4, CYP4F3, SLC6A19, MIS18A, SEMA6C, MYB, NUSAP1, LAMC2, WNT9B, E2F7, ASIC5, BOK, C2orf15, SLC28A1, OTOP2, NELL2, VRK1, PNPLA3, SHCBP1, TMEM184A, CCDC149, AMN, PAX6, BTNL9, TMPRSS6, DTL, SCN3B, DLGAP5, ADCY5, POLQ, MAMDC4, ANLN, APOC3, SSUH2, CES1, GYG2, CDCA5, ENTPD8, TRPV6, CADPS, BUB1, ARHGEF16, ANKRD9, MAD2L1, CD36, KAZALD1, PYCR1, REG4, SKA1, MYOF, RGN, E2F8, HMGCS2, MYO15B, TBX10, ADCY2, KCTD11, LIPA, MEP1B, MGAM, RFX6, MS4A6A, FBXO2, GDPD2, MS4A10, DOHH, TNFSF14, EPHX1, RMI2, LRAT, CENPI, SERPINE2, STMN1, SLC6A4, CA10, TRPM6, CACNB1, CAPN8, TM4SF4, XRCC2, PCK1, UGT2B7, SI, GTSE1, CELF3, MELK, UGT1A10, SLC9A3, ALS2CL, SLC15A1, KRT81, ARHGAP39, KIF18B, SCNN1D, COL25A1, LRRC75B, SLC2A5, MNMIP1, GSDME, SCD, SLC12A2, SLC11A2, THSD4, ABCC2, KIF20A, TCN2, SEMA5A, KIF11, SYT13, SLC2A7, TTK, PRC1, CNTLN, VEGFA, ACHE, PKDCC, HK2, BRCA2, TLR7, MNS1, EPHB3, GEMIN2, DEPDC1, SFRP5, AQP7, ISYNA1, MCM10, APOA1, ACE, IQANK1, SOX4, HES6, KIF19, SPINK2, FSIP2, GGH, TLE1, F7, HELLS, MST1, PCSK2, PKMYT1, SOAT2
Column: 41435_2025_356_MOESM8_ESM.xlsx-Significative_DEGs-SYMBOL

Genes (356): IL4R, CCR2, YPEL1, TMF1, CASP8AP2, BCL2L1, SUCO, POPDC2, TIMMDC1, CYP1A1, DOK6, IL15RA, GLB1, SCAMP2, ARCN1, LMOD3, SLC22A4, PLEKHG6, ARL6IP5, TRAPPC10, PUS10, GAPDH, ANKRD16, SERBP1, SCNN1A, NCF1, PPP1R11, FLI1, OSBPL10, HLA-F, RPS18, XCR1, CLEC16A, RTTN, GPR183, CCR9, RASGRP1, LPAR5, CCDC116, PAQR8, LONRF2, TFF3, PFDN6, CLK3, MPST, RNF39, PHLDB1, IL12RB2, SLC67A2, GPD1L, AFF3, CRTAP, ACAD10, RER1, SMG7, BACH2, POU2AF1, MORN1, RGS1, UBAC2, KDM8, PANK4, CHD4, IL2RA, AGPAT3, COMMD1, TMPRSS6, VAMP1, DDX59, DEXI, MAP3K7, SDF2L1, TMPPE, IL18R1, CCT4, KIAA2013, HLA-DMB, MS4A7, ARPC5, IL33R, CLYBL, RUNX3, LRRC3, RASGRF1, TNFRSF1A, VPS13D, SPIRE1, SANBR, LRRC2, RGS13, ATXN2, BRD2, HLA-G, IL23R, CD274, TNFRSF8, PPIL2, RGL2, IMPACT, ULK3, RXRB, C1orf105, REL, RIC1, PDCD1LG2, IL2, IFT80, RLN2, HLA-DPA1, NCAPD2, IRF1, FYCO1, GPR25, TMEM14A, TRPM2, HIC2, EOGT, TVP23A, LAYN, TPX2, FAM161A, ING4, CYTH4, SCAMP5, GABBR1, STIM2, THADA, PLGRKT, BRAP, PEX13, BCL9L, FAM219B, AKAP11, PHETA1, EZR, ACTN1, CEP76, EIF5AL1, PFKFB3, ZBTB22, GPR18, VAMP3, EXOC2, TNFAIP3, ZNG1A, LITAF, PWP2, SLC9A4, RAD50, CCR4, TMEM191C, TNFRSF14, SLC39A7, CTSH, PSMB9, TRAM2, TTC34, PSMG2, DOCK8, ABCG1, NCF2, SLC9A2, RMI2, CSK, CMTM6, DDX6, TBC1D19, IL18RAP, MS4A2, SOCS1, PLOD1, SLC22A5, RPP25, NUBP1, CMTM7, LTF, TNFRSF1B, WASHC1, POU2AF2, GTF2IRD1, TAPBP, CFAP410, MFN2, ADAMTS7, MS4A4E, B4GALT4, APOBEC4, ETS1, NFIA, LPP, TST, EDC3, CIITA, KIF3A, UBE2E3, CEP192, VPS52, PRXL2B, CAMTA1, TAPBPL, PEX10, GTF3C1, BBS12, MCTS2, CLIP2, TREH, CUX2, XPO1, ELFN2, TMEM9, SMAD3, NSMCE1, DUSP22, PPCDC, RSPH1, KANK1, HRH4, HLA-DMA, ICOS, CREG1, LOC400499, MORF4L1, SEH1L, POU2AF3, PER3, ZCCHC24, COL11A2, KATNIP, CMTM8, TFF2, HLA-DOA, PARK7, AAGAB, DYNC1LI1, MS4A14, IFT46, CCR5, CEP57, KMT2A, PDLIM4, ZFP57, IL2RB, KIF21B, TMPRSS3, GDI2, CCRL2, FASLG, LZTFL1, IL21R, SH2B3, EFHC1, ACRBP, POGLUT1, CCR1, B3GALT4, HLA-DPB1, BLTP1, THEMIS, TM9SF2, DCAF5, FBH1, MFNG, YDJC, SLC37A1, CD27, GTF2IRD2, HLA-DOB, DGKH, ZFP36L2, C1QTNF6, ID1, RAD51B, RBM17, PLCH2, PTPN2, CCR3, ERRFI1, WDR46, ARID3B, MYO1B, PFKL, CLIC4, IRF4, PDE9A, ZFP36L1, CD9, CD226, UBA3, TAP2, STAT4, TAGAP, COX5A, PSMB8, TFF1, IQCH, LTBR, NOP2, CD80, MS4A4A, TNFRSF9, IFFO1, HM13, TMEM39A, RAC2, TSLIG3B, FGF2, P4HA2, GSTA2, RGL1, CRIPTO, CD28, CTLA4, INAVA, TRIM31, POLR1H, FAM76B, GATD3, TAP1, ADPRH, RGS2, KCTD17, MRPL51, ZMIZ1, GLS, UBASH3A, CNOT10, MS4A1, MPI, CD247, RCSD1, USP34, CXCR6, PPIF, MIIP, STAT1, TTC36, MMEL1, PAPOLG, POU2F1, UBE2L3, FRMD4B, ICOSLG, CAMSAP2, RSPH3, CHST10, IL12A, HSD17B8, HLA-A, PTPRK, RAPH1, ARHGAP31, TMEM25, MAPK1, ELMO1, MS4A6A, RING1
Column: 41435_2025_356_MOESM11_ESM.xlsx-decon-eQTL-ENSEMBL

Genes (356): UBE2E3, TAPBPL, HIC2, MAPK1, ABCG1, SERBP1, MS4A7, PARK7, CLIP2, TFF1, LTF, ZMIZ1, PLGRKT, TMEM191C, TMEM39A, MORN1, YDJC, TRPM2, PTPRK, RLN2, TMF1, C1orf105, CEP57, MIIP, KDM8, PPP1R11, CCR3, CCT4, IL33R, ADPRH, HSD17B8, TMPRSS6, TMPPE, PHLDB1, RASGRP1, DUSP22, KATNIP, CREG1, CUX2, BBS12, ELMO1, ACTN1, SCAMP5, CLEC16A, UBE2L3, HLA-G, IFT80, COMMD1, POU2AF3, GPR183, RCSD1, RING1, SMAD3, SLC22A5, ZFP57, PFKL, SANBR, SH2B3, SEH1L, LPP, LMOD3, TSLIG3B, RTTN, SLC9A2, XPO1, LRRC3, BACH2, NSMCE1, RPP25, REL, MMEL1, TMEM14A, AKAP11, TM9SF2, CLYBL, APOBEC4, STIM2, IL12RB2, NOP2, PPIF, SUCO, ZBTB22, CXCR6, TAGAP, IL4R, FRMD4B, CLIC4, MORF4L1, UBASH3A, MS4A1, CAMSAP2, CMTM7, PWP2, CEP192, TRAM2, ZFP36L1, IL2, PFKFB3, PLOD1, ZFP36L2, CNOT10, FGF2, LRRC2, VAMP3, STAT1, RAD51B, CCR1, RNF39, KIF21B, EFHC1, TNFRSF1B, PFDN6, RAC2, RGS13, HLA-DOA, IL23R, BLTP1, IMPACT, TRAPPC10, MS4A4A, PPIL2, RAPH1, PANK4, CHD4, SSTR3, TNFRSF9, FAM76B, SDF2L1, TIMMDC1, MFNG, PSMB8, ACAD10, XCR1, PDCD1LG2, KANK1, TMEM25, TNFRSF14, MRPL51, GDI2, IFFO1, GSTA2, HLA-DPA1, ICOS, KIF3A, HLA-DOB, BRD2, GABBR1, SOCS1, CD9, CCR9, DYNC1LI1, ARID3B, GLB1, GLS, ZNG1A, B3GALT4, PUS10, UBA3, CYP1A1, IFT46, GPR18, CAMTA1, TPX2, TMPRSS3, PHETA1, NCF1, PAPOLG, CD28, BCL9L, DDX59, RMI2, CD80, RPS18, TST, CFAP410, IQCH, FLI1, CCDC116, USP34, TREH, VAMP1, CRTAP, SLC39A7, CMTM8, CD247, FAM219B, HLA-A, ING4, AFF3, LTBR, TNFAIP3, PDLIM4, COL11A2, CCR4, LAYN, FASLG, VPS52, RUNX3, HLA-DMA, OSBPL10, NCAPD2, KIAA2013, TAP2, IL18RAP, MS4A4E, TVP23A, RAD50, ETS1, TNFRSF1A, HLA-F, RXRB, ATXN2, GATD3, PEX10, PPCDC, GTF2I, DCAF5, CASP8AP2, ULK3, COX5A, CCR5, PSMB9, IL18R1, CTLA4, PLEKHG6, KMT2A, HLA-DMB, CTSH, CIITA, MAP3K7, SLC9A4, CEP76, RIC1, SLC67A2, IL21R, EXOC2, ZCCHC24, MPI, VPS13D, BCL2L1, ARL6IP5, GTF3C1, HM13, RSPH1, B4GALT4, CD274, PER3, RSPH3, CD226, MS4A2, WDR46, AAGAB, THEMIS, HRH4, PAQR8, IL15RA, SCAMP2, FBH1, MS4A6A, CHST10, RASGRF1, AGPAT3, HFE, SCNN1A, GTF2IRD2, DOK6, CSK, TRIM31, DDX6, CLK3, LONRF2, GPD1L, TNFRSF8, UBAC2, PLCH2, CD27, DGKH, IL12A, POLR1H, IL2RA, NCF2, RBM17, TTC34, GTF2IRD1, TAPBP, LZTFL1, HLA-DPB1, P4HA2, ARPC5, RGS1, RGS2, BRAP, CRIPTO, IRF1, CCRL2, MPST, ACRBP, ADAMTS7, TTC36, EZR, SMG7, THADA, TAP1, MS4A14, PTPN2, POPDC2, RGL1, SLC37A1, IRF4, YPEL1, CCR2, PSMG2, POU2AF2, DEXI, FAM161A, PDE9A, SPIRE1, MFN2, EIF5AL1, ID1, C1QTNF6, STAT4, EDC3, MYO1B, LITAF, ELFN2, DOCK8, FYCO1, RGL2, ARCN1, TFF2, PEX13, TFF3, POGLUT1, PRXL2B, TBC1D19, ERRFI1, LPAR5, RER1, EOGT, KCTD17, ICOSLG, SLC22A4, CYTH4, IL2RB, NFIA, ARHGAP31, CMTM6, TMEM9, POU2AF1, NUBP1, ANKRD16, INAVA, POU2F1, GPR25, GAPDH
Column: 41435_2025_356_MOESM11_ESM.xlsx-decon-eQTL-SYMBOL

Genes (350): BBS12, LZTFL1, VPS13D, PDE9A, CD28, TMEM14A, EOGT, PAPOLG, AFF3, BRD2, DOK6, REL, POU2AF2, POPDC2, AGPAT3, PER3, VAMP3, MPST, CTSH, ERRFI1, HSD17B8, YPEL1, FGF2, ARHGAP31, KCTD17, EIF5AL1, ZNG1A, RPS18, THADA, CEP192, LAYN, RGS13, RCSD1, CSK, CCR9, IL18RAP, PDCD1LG2, MS4A1, FASLG, CD27, RLN2, ELMO1, RUNX3, ICOS, HLA-A, HLA-DPA1, TNFRSF14, CCR2, PPIF, GLS, LPAR5, DEXI, IL23R, SLC22A5, RING1, EZR, PHLDB1, RASGRP1, ARCN1, DGKH, EXOC2, TNFRSF8, CHD4, POU2F1, MMEL1, GPR18, TFF3, GDI2, IL2RB, WDR46, STAT4, MS4A4A, TNFRSF1A, OSBPL10, GPR183, RSPH3, ZCCHC24, LONRF2, GSTA2, ANKRD16, IL18R1, MORF4L1, TTC36, IL33R, TAPBPL, MS4A4E, CMTM8, HLA-DMB, AAGAB, MAPK1, PRXL2B, POU2AF3, CFAP410, COL11A2, NCF1, CCR5, CMTM7, ACRBP, CEP57, SLC67A2, CMTM6, PANK4, RGS1, TRPM2, MFN2, NSMCE1, RAPH1, RBM17, CTLA4, HIC2, POLR1H, IRF1, LMOD3, BCL9L, TFF1, BLTP1, CCT4, TRAM2, DOCK8, YDJC, GPR25, CD80, LITAF, SOCS1, CAMSAP2, ARL6IP5, CNOT10, LTF, CD226, ETS1, FAM76B, SLC9A4, SLC37A1, TMEM9, TMPPE, RAC2, CUX2, IL2, ADAMTS7, SCAMP2, SUCO, GTF2IRD1, C1orf105, DCAF5, MCTS2, CCDC116, CLYBL, SCNN1A, ZMIZ1, CCR1, IL12RB2, STAT1, HLA-G, LRRC3, TMPRSS6, FRMD4B, SH2B3, MRPL51, CLK3, SANBR, MIIP, RER1, ICOSLG, KDM8, UBE2E3, BCL2L1, CXCR6, CD9, NCAPD2, INAVA, GATD3, ZFP36L1, TAP2, IFT80, PDLIM4, ACAD10, TPX2, TNFAIP3, PSMG2, HLA-DOB, ELFN2, FBH1, PARK7, PTPRK, IL12A, HLA-DOA, PPCDC, LOC400499, PLEKHG6, TBC1D19, IRF4, PFKL, NUBP1, FLI1, IL21R, VPS52, RPP25, SLC9A2, RXRB, BRAP, TSLIG3B, ID1, CRTAP, FYCO1, RMI2, ABCG1, GTF2IRD2, CLEC16A, MPI, CEP76, RSPH1, VAMP1, IL2RA, EFHC1, TMEM39A, ULK3, TNFRSF9, CHST10, PFKFB3, UBASH3A, PFDN6, CIITA, KMT2A, RAD50, TMF1, IMPACT, KANK1, PLGRKT, MAP3K7, DUSP22, TMEM191C, TNFRSF1B, RIC1, GTF3C1, PLOD1, UBA3, SMAD3, ZFP57, KATNIP, B3GALT4, CCR3, CREG1, RGS2, TST, ATXN2, CCR4, POGLUT1, MFNG, GLB1, NOP2, MYO1B, KIF3A, HRH4, COX5A, HLA-DPB1, TTC34, TIMMDC1, TM9SF2, TFF2, USP34, PSMB8, PUS10, TAP1, CLIC4, SPIRE1, THEMIS, CASP8AP2, POU2AF1, PAQR8, DYNC1LI1, NFIA, B4GALT4, SCAMP5, STIM2, RTTN, DDX6, ARID3B, ZFP36L2, C1QTNF6, CYP1A1, FAM161A, SDF2L1, TRIM31, TREH, GABBR1, PTPN2, P4HA2, HLA-DMA, CCRL2, TVP23A, PPP1R11, HM13, CD274, XCR1, CLIP2, IL4R, HLA-F, ADPRH, MS4A7, MS4A14, UBE2L3, WASHC1, CYTH4, SLC22A4, IQCH, TMPRSS3, TAGAP, COMMD1, IFT46, XPO1, ACTN1, IFFO1, RASGRF1, AKAP11, TMEM25, MS4A6A, LTBR, LPP, CD247, IL15RA, EDC3, PHETA1, PSMB9, SLC39A7, SERBP1, MS4A2, RGL2, GAPDH, LRRC2, RNF39, KIF21B, TAPBP, CAMTA1, BACH2, KIAA2013, PWP2, FAM219B, PLCH2, UBAC2, TRAPPC10, ZBTB22, ING4, SEH1L, PEX13, MORN1, PEX10, GPD1L, RAD51B, PPIL2, DDX59
Column: 41435_2025_356_MOESM11_ESM.xlsx-bulk-eQTL-ENSEMBL

Genes (350): MORF4L1, CTLA4, POU2AF2, CTSH, LITAF, POGLUT1, ARHGAP31, IRF1, CSK, MIIP, PPP1R11, SSTR3, PLCH2, PER3, VPS52, BBS12, PFDN6, DEXI, RGS2, PSMB8, LAYN, FGF2, MAPK1, KDM8, RMI2, MS4A1, AFF3, ACRBP, PLEKHG6, HLA-DMB, CLEC16A, HLA-DOA, SLC67A2, B4GALT4, ADPRH, MFN2, AGPAT3, PANK4, MPST, TNFRSF8, MS4A4A, HLA-DMA, RXRB, RSPH1, CHD4, RAD51B, CHST10, TNFAIP3, SMAD3, TMPRSS6, FAM161A, HIC2, PRXL2B, ATXN2, UBASH3A, KATNIP, TBC1D19, UBE2L3, CCR1, RLN2, TMEM9, GTF2I, DCAF5, RIC1, CLIC4, INAVA, CEP57, RBM17, NFIA, BLTP1, MAP3K7, IQCH, RING1, TPX2, HRH4, STIM2, ID1, SH2B3, DGKH, IL23R, POLR1H, IL18R1, HSD17B8, CYTH4, TRAPPC10, NCAPD2, C1QTNF6, CD9, SLC9A4, PDCD1LG2, CRTAP, CD274, CD247, KMT2A, FASLG, TNFRSF1A, DDX6, ULK3, TIMMDC1, WDR46, PHLDB1, GPR183, ZMIZ1, HLA-G, TSLIG3B, ZNG1A, PARK7, PEX13, REL, ICOS, MS4A7, SLC39A7, VAMP3, CASP8AP2, KIF21B, THEMIS, POU2F1, RPS18, HLA-A, RUNX3, CLYBL, KIAA2013, TMEM39A, ZFP36L2, MPI, GTF3C1, BRD2, LMOD3, PLOD1, CLK3, BACH2, LONRF2, MMEL1, MYO1B, NCF1, RCSD1, TRIM31, POU2AF3, NSMCE1, CCDC116, TFF2, CD80, HLA-DOB, ACTN1, PTPN2, LPP, PSMB9, EDC3, ANKRD16, GLB1, PAQR8, UBE2E3, CD226, ETS1, PAPOLG, GATD3, SLC9A2, LTBR, IL33R, CREG1, HM13, TNFRSF9, CCR9, FAM76B, TMEM25, IMPACT, ELFN2, NOP2, AKAP11, MRPL51, DOCK8, GPD1L, IL2RA, IL12RB2, IL12A, HLA-DPA1, CD27, PEX10, DDX59, LPAR5, IL2RB, DOK6, RER1, CEP76, HLA-DPB1, IRF4, CUX2, AAGAB, TRAM2, TFF1, SEH1L, EIF5AL1, PFKL, TAPBPL, KCTD17, FLI1, C1orf105, HFE, SERBP1, TMF1, MS4A2, VAMP1, FRMD4B, GSTA2, SCNN1A, TAPBP, EZR, SDF2L1, RSPH3, NUBP1, USP34, POU2AF1, TMEM14A, LRRC3, LZTFL1, KANK1, ELMO1, BCL9L, RGL2, STAT4, PDLIM4, CMTM6, COX5A, OSBPL10, FAM219B, CMTM8, GTF2IRD2, P4HA2, RASGRF1, CMTM7, SLC37A1, RGS13, CXCR6, CCR4, POPDC2, ICOSLG, ZFP57, CAMSAP2, EXOC2, FBH1, ABCG1, TAGAP, IL18RAP, RGS1, ZBTB22, TRPM2, DYNC1LI1, IL21R, PDE9A, YDJC, MFNG, LRRC2, CNOT10, TM9SF2, GDI2, SCAMP5, BCL2L1, CAMTA1, BRAP, CCR3, RASGRP1, COMMD1, SCAMP2, RAD50, IL15RA, MS4A6A, PUS10, MORN1, CYP1A1, PLGRKT, PPIL2, ZFP36L1, ADAMTS7, GAPDH, IL2, RNF39, MS4A14, COL11A2, UBAC2, HLA-F, UBA3, CEP192, SLC22A4, GLS, PTPRK, IFFO1, EFHC1, PPIF, SLC22A5, RTTN, PFKFB3, RPP25, PPCDC, YPEL1, XCR1, ARCN1, TMPRSS3, CD28, TTC36, CCR2, ERRFI1, CCT4, TMPPE, RAPH1, TAP2, TAP1, B3GALT4, TNFRSF1B, TFF3, ARL6IP5, GABBR1, GPR18, PWP2, TMEM191C, PHETA1, ZCCHC24, CLIP2, IL4R, GPR25, XPO1, VPS13D, SPIRE1, MS4A4E, ACAD10, TREH, CCRL2, ARID3B, SUCO, RAC2, CFAP410, SOCS1, PSMG2, TST, GTF2IRD1, CCR5, SANBR, TTC34, LTF, THADA, STAT1, TVP23A, ING4, KIF3A, EOGT, DUSP22, IFT80, CIITA, IFT46, TNFRSF14, FYCO1
Column: 41435_2025_356_MOESM11_ESM.xlsx-bulk-eQTL-SYMBOL

Genes (28): CNOT10, PTPN2, HLA-G, TAGAP, REL, C1QTNF6, CTSH, IL18R1, MS4A14, CUX2, HLA-F, CCR9, VPS52, CCRL2, ZMIZ1, TNFRSF1A, RMI2, IL18RAP, PAQR8, UBASH3A, MMEL1, ZFP57, CCR2, DOCK8, ZNG1A, LTBR, CEP76, RLN2
Column: 41435_2025_356_MOESM11_ESM.xlsx-Overlap-Unnamed_0

Paper: PMC12527925 (part 2 of 2)
